Source: Rummagene, which extracts columns of genes from supplementary tables. Genes are given as human symbols even where the study used another organism, and not in the table's order.

Genes (913): ABI2, ABLIM2, ACER2, ADAM2, ADAM32, ADAMTSL1, ADGB, ADGRD1, ADTRP, AFDN, AGAP1, AGBL1, AGBL4, AHCYL2, AKAP1, AKAP3, AKAP9, AKNAD1, AKR1D1, AKT2, AKT3, ALPK3, ANKEF1, ANKRD17, ANKRD26, ANKRD31, ANKRD62, ANKS1B, ANO1, ANO5, AP2B1, APC, ARB2A, ARGLU1, ARHGAP22, ARHGAP5, ARHGEF3, ARID2, ARK2C, ARL13B, ARMC2, ARMH3, ARPP19, ART3, ASAP1, ASAP3, ASCC3, ASH1L, ASNS, ASXL2, ASZ1, ATAD2B, ATF7IP2, ATG10, ATOSA, ATP11A, ATP6V0A1, ATR, ATRN, ATXN10, ATXN2, ATXN7L3, AUH, AZIN2, B3GALNT2, BANF2, BAZ1A, BAZ1B, BBS4, BBS9, BBX, BCAS3, BCLAF1, BDP1, BEST1, BIRC6, BMAL2, BMPR2, BOD1L1, BPTF, BRCA2, BRD10, BRD8, BRDT, BSDC1, BTBD7, C12orf56, C19orf44, C4BPB, CAB39L, CABIN1, CABYR, CACNA1B, CACNA1E, CADM1, CALCOCO1, CALCOCO2, CAPS2, CARM1, CAST, CATSPERB, CBL, CCDC141, CCDC146, CCDC148, CCDC158, CCDC159, CCDC169, CCDC171, CCDC18, CCDC27, CCDC30, CCDC33, CCDC7, CCDC73, CCDC88A, CCS, CCSER1, CD2AP, CD36, CD44, CDC14A, CDC27, CDC34, CDC42BPA, CDH20, CDH22, CDK12, CDKAL1, CDRT4, CELSR3, CENPP, CEP128, CEP135, CEP170, CEP295, CEP57L1, CEP83, CFAP221, CFAP299, CFAP43, CFAP46, CFAP52, CFAP54, CFAP70, CFAP74, CHD1, CHD5, CIMAP2, CIMIP2A, CIMIP4, CLEC16A, CLIP1, CLMN, CLMP, CLPB, CLSTN2, CLTCL1, CNNM2, CNOT1, CNOT10, CNTLN, CNTNAP5, CNTRL, COA8, COL22A1, COL5A2, COL5A3, COL9A1, COLEC12, COMMD10, COMMD3, COP1, CPAP, CPEB4, CPNE4, CPNE8, CRACD, CRB1, CRLS1, CRTC3, CRY2, CRYZL1, CSMD2, CSNK1G2, CSTF3, CTCF, CTIF, CTNS, CUL3, CUL5, CUX1, CWF19L2, CYP2E1, DAW1, DCAF12, DCAF6, DDX24, DDX46, DDX5, DDX50, DEDD2, DENND2B, DENND5B, DHRS9, DHX29, DIP2A, DIP2B, DIS3L, DLG1, DLG2, DLGAP2, DMXL1, DNAAF11, DNAAF4, DNAH2, DNAH7, DNAI4, DNAJC1, DNAJC18, DNER, DNHD1, DNM3, DNPEP, DOC2A, DOCK1, DOCK7, DPH6, DPY19L1, DPYD, DRAM1, DRICH1, DSCAM, DTNBP1, DYNC1I2, DYNC2I1, DYNC2LI1, DYRK4, E4F1, EDRF1, EFCAB12, EFCAB13, EFCAB3, EFR3A, EHBP1, EIF4E, EIF4G1, ELF2, ELL, ELP4, EMC10, EML2, EML6, ENAH, ENTHD1, EPB41L3, EPB41L5, EPC2, EPG5, EPHB1, EPN1, EPS15, ERBIN, ERCC8, ERICH2, ERP44, ESYT3, ETNK2, EVI5, EXOC4, EXOC6B, EXOSC3, EXT1, EYA1, EYA3, EZH2, FADS2, FAM120B, FAM135B, FAM161B, FAM184A, FAM186A, FAM222A, FAM227B, FANCC, FANK1, FAT3, FBN2, FBXL17, FBXL20, FBXO11, FBXW7, FCHSD2, FCRL4, FER, FER1L5, FGF14, FGF7, FHIP1A, FHL5, FLI1, FNBP1L, FNIP1, FRK, FSIP1, FSTL1, FSTL4, FUNDC1, FUT8, G2E3, GABARAPL1, GABRG3, GALK2, GALNTL5, GCC2, GGA3, GIGYF2, GLCCI1, GLIPR1L2, GLP2R, GLRA1, GLT6D1, GMDS, GNAL, GNG2, GNPAT, GOLGA4, GOLM2, GON4L, GORASP1, GPATCH8, GPBP1L1, GPC6, GPHN, GRB10, GRIA4, GRID2, GRIK5, GSG1, GSK3B, GSTCD, GSTO1, GSTO2, HABP4, HAPSTR1, HDAC11, HDAC7, HDAC9, HDGFL3, HECTD4, HEMGN, HERC1, HFM1, HIBADH, HIVEP3, HMBOX1, HMGB4, HNF1B, HNRNPH1, HORMAD2, HPSE2, HSDL2, HSF5, HSPA4L, ICA1, ICA1L, IFT43, IFT52, IFT54, IFT74, IFT80, IFT88, IGF1R, IGSF9, IL1RAPL1, IL20RB, IMMP2L, INPP4B, INSYN2A, INTS10, INTS9, IPO5, IPO9, IQANK1, IQCH, IQCK, IQGAP2, IRAK2, ITGB3BP, IZUMO2, JAK2, JMJD1C, KANSL1, KANSL1L, KAZN, KCNH8, KCNIP1, KCNMA1, KCNQ1, KCNQ2, KCTD19, KIF6, KIFAP3, KIRREL3, KIZ, KLF11, KLHDC10, KLHL7, KMT2E, KNL1, KPNA6, KTN1, LAMA3, LARGE1, LEMD1, LIFR, LIN52, LIN9, LIX1L, LMNTD1, LNPK, LPGAT1, LPIN1, LPP, LRMDA, LRRC49, LRRC72, LRRFIP2, LRRIQ1, LRRIQ3, LRTM3, LSM14B, LTN1, LUZP2, LYST, MACROD2, MADD, MAGI3, MAML3, MAN1A2, MAN2A1, MAP1LC3A, MAP2, MAPKAP1, MARCHF7, MARK3, MATN2, MAX, MBNL2, MED12L, MED13L, MED27, MEGF9, MEIKIN, METTL15, METTL25B, MGA, MGAM2, MGAT4C, MGMT, MIB1, MICAL2, MICU1, MICU2, MICU3, MIEF1, MINDY2, MIS18BP1, MKLN1, MKRN2, MLLT10, MNAT1, MOK, MORC1, MORN3, MPHOSPH8, MROH5, MRTFA, MRTFB, MSANTD3-TMEFF1, MTF2, MTREX, MXI1, MYH9, MYLK, MYO15A, MYO18B, NAA35, NABP1, NAP1L4, NBEAL1, NCAPD3, NCDN, NCK1, NCKAP5, NCOA2, NCOA6, NDUFA9, NDUFAF2, NECAB1, NEK1, NEK10, NEURL1, NFAT5, NFIC, NFX1, NIBAN1, NIBAN3, NIPBL, NME7, NME9, NOAZFP, NOS1, NOVA1, NPHP1, NRBP1, NRDC, NRG1, NRXN1, NSD2, NSMCE2, NSMF, NSUN7, NUBPL, NUMB, NUP210L, ODF1, ODF2L, OGDH, OIP5, ORC2, OSBPL10, OSBPL1A, OSBPL9, OVCH1, P2RX3, PACS1, PAM, PAN3, PAX3, PCBP3, PCCB, PCDH9, PCDHGA4, PCNX1, PDE1C, PDE3B, PDE4A, PDE8A, PDS5B, PDSS1, PDSS2, PDXDC1, PDZD2, PEBP4, PER1, PGAP6, PHACTR1, PHACTR4, PHC2, PHF14, PHF21A, PHF21B, PHIP, PHLPP1, PIAS1, PIBF1, PIF1, PIK3C2G, PIK3CB, PIK3R3, PIP5K1B, PIWIL2, PKN2, PLCZ1, PLEKHA1, PLEKHA2, PLEKHO1, PNISR, POLB, PPARGC1A, PPIG, PPIP5K2, PPM1A, PPP1CB, PPP1R11, PPP1R12B, PPP2R2B, PPP2R3A, PPP4R4, PPP6R2, PRICKLE3, PRKCA, PRKD3, PRM2, PRMT3, PROM1, PRP4K, PRPF40A, PRR14L, PRRC2C, PRSS55, PSD3, PSMA1, PSMA7, PSMD1, PSMD14, PSPC1, PTBP3, PTEN, PTPN22, PTPRA, PUM2, RAB21, RAB28, RAB3GAP1, RABGAP1, RAD17, RAI14, RALGAPA1, RANBP17, RANBP9, RAPH1, RASA1, RASAL2, RASGRF2, RB1, RB1CC1, RBBP6, RBFOX2, RBM25, RBM26, RBM46, RBP2, REDIC1, RERE, RETREG1, REV3L, RFX4, RFX7, RGS22, RICTOR, RIF1, RIMS2, RNF141, RNF169, RNF17, RNF180, RNF19A, RNF220, RNF32, RNGTT, RNLS, ROCK1, RPRD2, RPTOR, RSRC1, RSRP1, RSU1, RTN4RL1, RUBCNL, RUNDC3B, SAMD4A, SAMTOR, SAXO1, SBNO1, SCAF11, SCAF8, SCAPER, SCLT1, SCMH1, SEC63, SEMA3B, SENP7, SETD2, SETD5, SETX, SGK1, SGO2, SH3GL3, SH3GLB1, SH3RF2, SHCBP1L, SHISA9, SIAH3, SIL1, SIRPD, SIRT2, SLC10A6, SLC12A5, SLC12A6, SLC22A14, SLC22A4, SLC24A3, SLC25A41, SLC26A8, SLC27A4, SLC2A14, SLC30A9, SLC35F3, SLC36A1, SLC36A3, SLC44A5, SLC4A7, SLC4A8, SLC66A2, SLC6A13, SLC9A1, SLC9C1, SLIRP, SLIT1, SMC1B, SMC3, SMC4, SNRNP70, SNX13, SNX14, SNX24, SNX29, SORD, SPACA1, SPAG16, SPATA18, SPATA21, SPATA31E1, SPATA32, SPG11, SPMIP3, SPMIP6, SPOP, SPTY2D1, SRSF11, SSH2, SSMEM1, SSX2IP, ST6GALNAC2, STARD9, STK31, STK38, STK39, STRBP, STRC, STRIP2, STRN3, STX8, STXBP5, STXBP5L, SUZ12, SVOP, SWT1, SYCP1, SYCP2, SYCP3, SYN2, SYNE1, SYNJ2, SYT16, TAB2, TAF15, TAF1B, TAF3, TANC2, TBATA, TBC1D19, TBC1D22A, TBC1D28, TBC1D32, TBCK, TBK1, TBX1, TCF12, TDRD10, TDRD3, TEAD2, TECPR2, TEKT5, TENM2, TENM3, TEP1, TEX15, TEX29, TEX35, TFR2, THADA, THOC1, THRB, TIMP3, TLE4, TMEM131, TMEM132D, TMEM205, TMEM244, TMEM67, TMPRSS12, TNFRSF21, TNP2, TOP2A, TOPAZ1, TOR1AIP1, TP53INP2, TPP2, TPR, TPST1, TRIM17, TRIM2, TRIM24, TRIM33, TRIM36, TRIM37, TRIM42, TRIM44, TRIM58, TRIO, TRPC1, TSC1, TSG101, TSGA10, TSKS, TSPAN1, TSPAN16, TSPAN8, TSTD2, TTC27, TTC28, TTC29, TTC39C, TTC7A, TTLL10, TTLL11, TTLL4, TTLL5, TTLL8, TTN, TUBA1A, TUT4, U2SURP, UBE2D2, UBE2E2, UBE3A, UBN1, UBR2, UBR5, UBTD2, UIMC1, ULK4, USP15, USP34, USP47, USP6NL, VMP1, VPS13A, VPS13B, VPS13C, VSTM4, VTA1, VTI1A, VTI1B, VWA8, WAC, WAPL, WARS2, WASHC3, WBP2, WBP2NL, WBP4, WDFY4, WDHD1, WDR35, WDR37, WDR70, WNK1, WWOX, XKR6, XPNPEP1, XPNPEP3, XRCC4, XRN1, YWHAZ, ZBBX, ZBTB4, ZBTB44, ZBTB47, ZC2HC1B, ZC3H11D, ZC3H18, ZC3H6, ZCWPW2, ZFAND3, ZFHX2, ZFHX3, ZFHX4, ZFP82, ZFR, ZMYM4, ZNF20, ZNF236, ZNF248, ZNF407, ZNF428, ZNF483, ZNF487, ZNF513, ZNF574, ZNF609, ZNF638, ZNF644, ZNF654, ZNF766, ZNF780B, ZNF821, ZPBP, ZRANB3, ZSWIM5
Column: pwac057_suppl_supplementary_table_s5.xlsx-Germ-Gene
Caption: order of q value. The top DEGs along the pseudotime trajectories are shown in **Table S5**  Click here for additional data file

Genes (376): ABCC4, ADAM23, ADAMTS17, ADAMTS19, ADAMTS6, ADGRL2, ADGRV1, AFF1, ALK, ALMS1, ANKMY1, ANKRD44, ANKRD62, ANKS1B, ANKS3, ANO3, ANOS1, ASPM, ASXL3, ATP10B, ATP9A, ATP9B, ATRNL1, ATRX, BACH2, BCAS3, BCL11B, BCL2, BICC1, BMERB1, BMP5, BMPR1B, BNC2, BRCA1, BUB1B, CACNA1A, CACNA1B, CACNA2D1, CACNB2, CADPS2, CALN1, CALR, CAMK1D, CAP2, CC2D2A, CCDC60, CCDC85A, CCNB3, CCP110, CCSER1, CD46, CDCA2, CDCA8, CDH13, CDK17, CENPF, CEP192, CERS6, CHD3, CHD6, CHSY3, CLSPN, CLSTN2, CMTM8, CNBD1, CNKSR3, CNTN4, CNTNAP2, COBL, COL25A1, COL4A2, CRIM1, CSMD1, CTBP2, CTNNA2, DCAF4, DCLK2, DDX10, DENND2A, DGKB, DGKI, DIAPH3, DISC1, DLG2, DLGAP1, DMRT1, DOCK10, DOCK11, DOK6, DPEP3, DPP10, DSCAM, DTL, DYNC1I1, ELMO1, ENOX1, ENTREP2, EPB41L4A, EPHA6, ERBB4, ESR2, ESX1, ETV4, ETV5, EXT1, EYA1, EYA2, EYA4, EYS, FANCA, FAT3, FBN2, FGF13, FHOD3, FOXP1, FOXP2, GABRB2, GALNT13, GALNT14, GALNTL6, GAREM1, GCNA, GDA, GFRA1, GFRA2, GLIS3, GNAQ, GPC5, GPC6, GRID2, GRIP1, GRM5, GRM7, HDAC9, HELLS, HERC5, HHAT, HIPK2, HMGA2, HMGB1, HMGB2, HPSE2, HS3ST4, HS6ST2, HS6ST3, HSP90AA1, HSP90AB1, HTT, ICA1, IGF2BP2, IGF2BP3, IMMP2L, INSR, ITGAV, JADE3, KANK1, KATNAL2, KCND2, KCNH1, KCNIP4, KCNJ3, KCNQ1, KCNQ3, KIAA1671, KIAA1958, KIT, KLF12, KLHL14, KLHL29, KMT2C, KNL1, KNTC1, L3MBTL3, L3MBTL4, LDB2, LDLRAD3, LHFPL6, LIMCH1, LPP, LRMDA, LRRC36, LRRIQ3, LSAMP, LTBP1, LYPD6, MACROD2, MAGI2, MAGI3, MAML2, MAML3, MAN1A1, MAP3K5, MAPK10, MAST4, MBNL1, MCUB, MDGA1, MDGA2, MED12L, MEIOC, MKI67, MLLT3, MMP16, MOV10L1, MSI2, MT-CO3, MYO10, MYO1E, N4BP2, NAALADL2, NASP, NCAM2, NCOR1, NCOR2, NEDD4L, NEGR1, NETO1, NETO2, NFIA, NKAIN2, NPAS3, NRG1, NRG3, NRXN1, NRXN3, NSD2, NUCLEOLIN, PA2G4, PABPC1, PACS1, PARD3, PARD3B, PBX3, PCNX2, PDE1A, PDE4B, PDE4D, PDZD2, PHACTR1, PIP4K2A, PIP5K1B, PKD2, PLD1, PLEKHA7, POU6F2, PPFIA2, PPP1R9A, PRC1, PRICKLE1, PRKCA, PRKCE, PRKDC, PRKN, PRR16, PRSS21, PRTG, PTPMT1, PTPN14, PTPRD, PTPRG, PTPRK, PTPRN2, PTPRO, PTPRT, RAPGEF2, RBFOX1, RBM24, RBM44, RBM5, RBMS3, RBPMS, RELN, REV3L, RFX8, RGS7, RIMS1, RIPOR2, RNF130, RNF150, RNF220, ROR2, RTN1, RYR2, RYR3, SATB1, SATB2, SCML2, SCN2A, SEL1L2, SEMA3C, SEMA5A, SGCZ, SGK3, SGO2, SGSM1, SH3GL2, SHISA9, SHROOM3, SHTN1, SKA3, SLC12A1, SLC24A2, SLC8A1, SLCO3A1, SMAD3, SMC1B, SMC3, SMC4, SOBP, SORCS1, SORL1, SPAG16, SPAG9, SPEN, SPON1, SRPK2, STAG3, STIL, STK24, STK32B, STPG2, SULF2, SUSD5, SYCP2L, SYCP3, SYNDIG1, SYNE1, SYNE2, SYT1, TACC3, TAF15, TBC1D4, TBC1D8, TBL1X, TCF4, TENM2, TEX11, TEX15, THSD7B, TJP1, TKTL1, TMEM117, TMEM132B, TMEM132C, TMEM132D, TMEM164, TMEM196, TMTC2, TNIK, TNS3, TOP2A, TPK1, TPX2, TRPS1, TSHZ2, TTC3, TTN, UBAP2, UNC13C, USP25, VAT1L, VAV3, VWC2, WDPCP, XIRP2, YAP1, ZBTB16, ZFPM2, ZMYND8, ZNF280C, ZNF462, ZNF516, ZNF704, ZNF732, ZNF804B, ZYG11A
Column: pwac057_suppl_supplementary_table_s5.xlsx-SPG-Gene
Caption: order of q value. The top DEGs along the pseudotime trajectories are shown in **Table S5**  Click here for additional data file

Genes (455): ABTB2, ACTA2, ADAM18, ADAMTS17, ADAMTS6, ADCY2, ADCY5, ADGB, ADGRB3, ADGRL2, ADGRL3, ADGRV1, ADK, AGBL3, AGBL4, AK9, ALK, ANGPT2, ANKMY1, ANO10, ANO6, ANTXR1, APBB2, ARHGAP15, ARHGAP24, ARK2C, ARL15, ARMC3, ARMC9, ASAP1, ASAP2, ASTN2, ASXL3, ATP10A, ATP1A4, AUTS2, AXDND1, BCL2, BICC1, BMP5, BNC2, BRCA2, C11orf65, C12orf42, C17orf107, C2orf92, C7, CACHD1, CACNA1A, CACNA2D3, CACNB2, CADM2, CADPS, CAMKMT, CARMIL1, CASP4, CATSPER3, CATSPERB, CATSPERT, CCDC102B, CCDC136, CCDC146, CCDC148, CCDC15, CCDC158, CCDC178, CCDC18, CCDC192, CCDC30, CCDC60, CCDC7, CCDC91, CCL28, CCSER1, CD36, CD96, CDH11, CDH12, CDH20, CELF2, CENPP, CEP112, CEP128, CEP85L, CFAP100, CFAP299, CFAP43, CFAP46, CFAP54, CFAP61, CHD5, CHL1, CHST9, CLSPN, CLSTN2, CNBD1, CNBD2, CNTNAP5, COL1A2, COL25A1, COL4A3, CORIN, CPA6, CPED1, CPNE4, CR1L, CSMD1, CST9L, CTNNA2, CTNNA3, CTNND2, DAB1, DCC, DCLK1, DCN, DCST2, DDR2, DDX4, DENND1B, DEUP1, DIAPH3, DKK2, DLG2, DLGAP2, DNAAF11, DNAH17, DNAH3, DNAH6, DNAH7, DNAH8, DNAH9, DNAI3, DNM3, DOK6, DPP10, DPYD, EBF1, EBF2, EDA, EDIL3, EDNRA, EFCAB11, EFCAB13, EFCAB6, EGFR, ELMO1, ELP4, ENOX1, ENTHD1, ENTPD1, ENTPD3, ENTREP2, EPHA6, ERC2, ERICH3, ERICH6B, ESR1, EXPH5, EXT1, EYA1, EYA2, FAM135B, FAM186A, FAM227B, FBXL7, FGF12, FGF14, FGF7, FHIT, FMNL2, FRMPD4, FSIP1, FSIP2, GAB2, GABRB3, GABRG1, GALNT17, GALNT18, GALNTL5, GARIN2, GLIS3, GMDS, GNA14, GPC5, GPC6, GPHN, GPR137C, GRAMD1C, GRIA4, GRM5, GSTCD, GUCY1A2, GUCY2C, HDAC9, HES1, HK1, HSP90AA1, HYDIN, IFI27, IGF1, IGFBP7, IL1RAPL1, IL7, IMMP2L, INPP4B, IQCH, IQCM, IQGAP2, IRAG1, ITGA8, ITGA9, JAKMIP2, KATNAL2, KAZN, KCND2, KCNH7, KCNH8, KCNIP1, KCNIP4, KCNK13, KCNMA1, KCNT2, KCNU1, KIF6, KLF12, KLHL4, KNG1, L3MBTL4, LAMA2, LDLRAD4, LHFPL6, LIMCH1, LMCD1, LMNTD1, LRGUK, LRMDA, LRP2, LRRC36, LRRC9, LRRIQ1, LRRIQ3, LRRTM3, LRTM3, LSAMP, LTBP1, LUZP2, M1AP, MACROD2, MAGI1, MAMDC2, MAML2, MAML3, MAPK10, MARCHF10, MEI4, MEIKIN, MEIS2, MOXD1, MROH5, MROH9, MT-ATP6, MT-CO2, MT-CO3, MT-CYB, MT-ND1, MT-ND2, MT-ND4, MT-ND5, MTSS1, MYH11, MYO3B, MYO5B, NAV2, NCAM1, NCAM2, NDST4, NECAB1, NEK10, NEK11, NELL1, NFIA, NFIB, NHS, NKAIN3, NKX6-1, NMNAT3, NOL4, NOVA1, NPAS3, NPSR1, NR3C2, NRG3, NRG4, NRP1, NRXN1, NSUN6, ODAD2, OLFM3, OSBP2, PACRG, PARP8, PBX3, PCDH7, PCDHAC2, PCNX2, PDE1A, PDE3B, PDE4D, PDGFD, PDZD2, PDZRN3, PEBP4, PELI2, PHYHIPL, PIK3C2G, PITPNC1, PLCL1, PLCZ1, PLD1, PLEKHG7, POU2F2, POU6F2, PPFIA2, PPP1R42, PPP2R2B, PRICKLE3, PRKCA, PRKD1, PRKG1, PRM2, PRUNE2, PSD3, PTGDS, PTPRD, PTPRG, PTPRT, PXDNL, RAD51B, RALGPS2, RBFOX1, RBMS3, RBPMS, RERG, RFX3, RGS22, RGS6, RGSL1, RIMS1, RIMS2, RIT2, RNF150, ROBO1, RP1, RSPO2, RUNDC3B, RXFP1, RYR2, RYR3, SAMD4A, SAXO1, SCAPER, SCLT1, SCN11A, SCN9A, SDC2, SEL1L2, SEMA6D, SETBP1, SGCZ, SH3GL3, SHISA6, SIDT1, SLC12A1, SLC24A3, SLC35F3, SLC44A5, SLC8A3, SLC9A9, SLC9C1, SLCO3A1, SLCO6A1, SLIT2, SMIM23, SMYD3, SNTB1, SNTG1, SOBP, SPAG16, SPAG17, SPATA17, SPATA32, SPATS2L, SPIDR, SPMIP2, SPMIP7, SPOCK3, SSBP2, STAC, STAT4, STPG2, SUGCT, SUPT3H, SYN2, SYN3, TANC2, TBL1X, TCF7L1, TDRD5, TENM3, TESPA1, TEX15, TIMP3, TMCO5A, TMEM117, TMEM132B, TMEM163, TMEM232, TMEM244, TMTC1, TMTC2, TNIK, TOP2A, TPK1, TPM1, TRPC6, TRPM3, TRPS1, TSBP1, TSHZ2, TSPAN5, TTC28, TTC29, TTLL11, TTLL7, TTN, ULK4, UNC13C, UNC5D, UST, UTRN, VASH2, VAV3, VWA3B, VWDE, WDPCP, WDR49, WDR64, WWOX, XRRA1, XYLT1, ZBBX, ZEB1, ZNF133, ZNF704, ZNF804B
Column: pwac057_suppl_supplementary_table_s5.xlsx-Sertoli-Gene
Caption: order of q value. The top DEGs along the pseudotime trajectories are shown in **Table S5**  Click here for additional data file

Paper: PMC10691849 (part 3 of 3)
